Paper: PMC10871530
Source: Rummagene, which extracts columns of genes from supplementary tables. Genes are given as human symbols even where the study used another organism, and not in the table's order.

Column: sciadv.adk1721_sm.pdf-8-Gene_Name
Genes (23): ALDOA, BLVRB, BPGM, C1RL, CA1, CAT, CD5L, CFHR1, CNTN1, HBA1, HBB, HBD, LDHB, NME2, PEPD, PF4, PPBP, PRDX6, S100A6, SOD1, SPARC, THBS1, TPI1

Column: sciadv.adk1721_sm.pdf-9-C1QA
Genes (22): ACTC1, ACTN1, ADIPOQ, BTD, C1QTNF3, CRTAC1, F13A1, F7, FCGBP, FCGR3B, HP, ICAM2, IL1RAP, KRTDAP, NCAM1, PTPRJ, PVR, SERPINA4, SERPINA7, SERPINF2, TFRC, TPM4

Column: sciadv.adk1721_sm.pdf-10-Gene_Name
Genes (11): BLVRB, CA1, CAT, CNTN1, HBD, PEPD, PF4, PPBP, S100A6, SPARC, THBS1

Column: sciadv.adk1721_sm.pdf-11-PMS2P5
Genes (30): ACTC1, AZGP1, BPGM, C1QA, C1QTNF3, C1RL, C4A, CA2, CD40LG, CLU, COL6A1, F13A1, FCGR3B, HBA1, HBB, HP, KRTDAP, LDHB, MAN1A1, NME2, PGK1, PRDX2, PRUNE2, QSOX1, SERPINA4, SERPINA6, SERPINA7, SERPINF2, TAGLN2, TPI1

Column: sciadv.adk1721_sm.pdf-12-Gene_Name
Genes (8): CLASP1, HEG1, IGF1, IGFBP6, KIAA0040, PROCR, PTPRJ, YWHAZ

Column: sciadv.adk1721_sm.pdf-13-Gene_Name
Genes (15): APOA4, APOC1, CETP, CLEC3B, CRTAC1, EFEMP1, F13A1, FBLN1, FETUB, GSN, LUM, PGLYRP2, PI16, PLTP, SERPINA6
